Gene lists read by software from the paper's tables and supplementary files (Rummagene). Names were converted to human gene symbols, whatever the organism studied; row order is not kept.

Genes (1752): TYMS RELB CD47 DOCK8 PALLD ZNF875 BNIP2 CNNM2 WNK1 ATP5F1B TRIM16 OASL PTDSS1 MDP1 TSPAN15 EIF4G2 AGTRAP UBR2 PRMT7 CCNDBP1 NFE2L3 ZNF250 CABYR FAM177A1 RAF1 PLAT BCL2L11 TMEM147 TRIM65 LAMP1 PPA1 CCDC28B EPN3 RNASET2 ARHGEF1 DEDD2 ZDHHC16 NPL NARS1 IFT22 TAPBP LTBP4 AP1G1 NCOR1 IPO5 CAPZB LSM14B KLHL5 THOC3 SIGIRR SLC15A4 ELMO2 PICALM RMND5B LIMD1 MRPS31 RHOBTB1 SMUG1 INTS14 RABGEF1 REPS2 HMOX2 GPATCH8 UFC1 AMOT SYNC ACTN4 CPSF6 TRMT1 ELP2 HLA-A PHACTR2 RNPEP DDX39B SPECC1 MCRS1 UBTF DOCK6 CRYZ RDH11 DCXR PHKB ZNF567 AP5Z1 DDX11 PON2 SFXN5 PSMA5 TTC6 TNS2 MESD SUMO2 CCP110 CD99L2 RASEF ZNF816 TSLIG3C RETSAT FAM228B LARP4 ADAM8 ANKMY1 CMC2 TMEM68 TAX1BP1 NAP1L1 CCDC90B SF1 TARS2 CD4 RCCD1 RPS3 CASP1 NDUFA3 TLE1 WDR1 MPHOSPH9 AKAP13 TBL1XR1 NDUFA8 PRDX1 IFFO2 ATG5 CCAR1 AP2M1 DNAAF2 NQO1 UBXN11 LSM4 ITGB2 OAZ1 EXO1 ATP9B ABLIM1 GRB10 PAXX DCAF15 CALM1 BUD23 CTSA HYAL3 ZMIZ2 ADGRG1 RPS24 PRPSAP2 RILP ARMCX2 ERMARD CARD14 DLAT COQ6 ABI3BP SLC35E4 NME1-NME2 LAS1L KIF12 ATP6V1D HNRNPF GOLGA4 MIS18BP1 SSBP3 H2AZ2 NBPF11 ELF1 NDRG3 ZNF280D GAA COP1 MRPL9 C1RL PLEKHG2 CCN5 RAP1GAP2 DHRS7 POGK CNIH1 UBE2B MFAP5 YTHDC2 EGLN1 MFSD6 LARP4B MFNG NID1 YWHAE MYL6 CIAO1 ACOT8 C14orf93 G6PC3 HYCC1 UPF3B ACAA1 MARK3 NTN4 PAOX PDP1 MRPS33 CSK TEX261 KIAA1217 ARAP1 GAS6 TBC1D24 CCNI CA12 RWDD2B RBBP6 SEC22B INO80C PIP4K2C ECPAS BRI3 SYDE1 MROH1 AP3S1 CCDC160 SYNE2 TYSND1 PTPRG PGLS MAP3K7 DTNB DYNC2I2 BCL9L CCND3 ARHGAP17 CD53 AMZ2 FAM174B ADAM15 TMED3 SNRNP70 TCEAL4 UMAD1 HDAC2 RAB1A GGT5 EDEM1 HMGCS1 ZNF106 HUWE1 TRIP12 ARNT RBM47 ANXA11 TMEM185A XPNPEP1 DNAJB2 ERCC2 DZIP1 SLC66A2 SLC25A17 SERINC3 ANGPT2 NUP88 SLC35B1 KANSL1 LRP5 MPPE1 ANKRD30A AFDN METTL9 TAFAZZIN S100A14 TMEM106B HRAS SMN2 MTERF4 CTSZ SHMT1 RPN2 PUM1 TCF12 HLA-B REXO2 RASSF7 BCAR1 SETD5 BRD8 SLC35G2 UBE2C MRPL11 ST6GALNAC6 FLOT1 EEF1AKMT3 MAN2B1 IFT140 ECHDC3 PTK2 ZCCHC8 PHKA2 TCEAL8 PIKFYVE TRIQK CARS2 CDK1 MCF2L MRRF CCT6A PSMA1 LYPLA1 TIMM50 KHDRBS1 ARHGEF2 ZNF30 RAPGEF2 RGS14 GTF2A2 MZT2A MFSD1 MAP4K4 PARD3 CD55 BCAT2 PDHA1 TIMM9 MRPL49 AFMID PIGQ CSE1L BCL7B ABR PITRM1 CHMP3 UBE2E1 NT5C2 C1orf159 PPT1 FBF1 UFD1 MRPL3 CENPX EVA1B TPRA1 CENPS CPSF7 R3HDM2 LZTR1 SENP5 CACNA1D GPAA1 TCF25 FARS2 ATF7IP SLC30A6 GPR132 DST SNRPC LTB4R CYB561A3 KARS1 RHOT1 RPGR MBOAT7 KIF1C NR2C2AP RPS2 DTNBP1 FBH1 CERS2 TNIP1 SPIDR PCK2 DHX34 CLBA1 CRLS1 SUGT1 RHOD MTNAP1 MPZL1 KIAA0319L RPL21 SRCAP YBEY UBE3A TBC1D14 MED16 SCAP ETFRF1 OSBP2 MGAT5 MINDY1 MLX CAP1 MVB12A ALYREF CYRIB RPL18A ARL3 ANAPC10 PLEKHS1 TMEM184B MTPN EI24 RPS15 KPNB1 MACROH2A1 SAMD9L ENC1 NMRAL1 GUK1 MIA3 RALGPS2 TMEM44 SUB1 SLFN5 MYLIP CRELD2 RCN1 MMAB DENND2B ABCC10 RPP40 TIAM2 COPZ2 BTBD1 PARP8 SLC9B2 MPC2 MAP4 DHRS1 DCAF8 MRPL43 RANGAP1 ACP2 ARFIP1 ARVCF IQANK1 ZNF587 PCNP ABHD14A-ACY1 EMC8 TXNDC11 DBI FBRS ISOC2 PSMD12 MCM9 SNX1 AGPAT2 ATPAF1 CD48 CUTA VWF ZBTB24 PPFIA1 TMEM62 WDFY3 MYBL2 RICTOR HIKESHI EMC10 KIF13A ZNF248 KMT2A PFDN5 DYNLL1 MXD4 FAAP20 COL12A1 PI4KB NBEAL2 MEAF6 SLC35B2 KLC1 PTS PODN COQ3 RANBP3 SLC35E1 PSMB3 RHOA ZNF75A MTARC2 LONP2 STOML1 ATP6V1E1 CCNY CCDC142 SPTBN1 DNTTIP1 PEPD ABHD8 PDE5A OSBPL2 SLC33A2 MAP2K3 ZNF189 TANK USP21 ABCE1 BUD31 NSUN4 RPS15A LDLRAD4 FAM3A ADARB1 SACM1L RAD51B MCL1 GAB1 ANXA6 PLK3 EPN1 SUCLG2 NDRG2 TYK2 IRAK1 ADGRE2 BTBD3 STAMBP ZNF808 MFGE8 EIF4G1 BAG6 FNBP1 COL15A1 SLC35B3 STAT1 BMF CAMTA2 NUDT1 GRSF1 YIPF3 FDPS NSUN2 NARF ZNF19 TBCD ELOVL5 PRUNE1 PARVB TMEM204 AOPEP NT5DC2 DHRS4L2 SEMA3F MYB LRRFIP2 SMN1 TRMT2B MX1 PPP2R5D SGMS1 INTS12 CTTN TMEM59 PLXDC1 CALM2 SPINK8 BTN3A3 TOM1L1 SAFB2 PIP4K2B CNOT12 SLC50A1 PHF20 ZFP64 CHFR SAFB SAE1 MYO15B LENG8 DLGAP4 ENTR1 CD74 DSE PUS1 CARD19 CAV2 RNF138 ORAI2 TCF3 TMEM87A ARMC8 NAA20 SLC15A3 PRMT2 CCM2 SLC43A1 PARP12 SMURF1 ZNF525 GTF2H2 ITGB5 PTPRM HMCES USPL1 YTHDC1 XPOT MYO9B UBE2J2 POP4 LSM2 ANKRD30B WIZ IRF1 COMMD3 LTBR ATP5MJ FASTK CSAD KLHL2 SRRM2 RAB28 LRRC15 SLC2A10 FNIP2 UBR4 CAP2 LYPLAL1 ZNF91 YAF2 ZNG1E TSC2 SDF2 FKBP4 MAPK3 SF3B6 CALCRL DOCK9 SPIRE1 MBD2 ZNF273 CEMIP2 GATA3 EPB41L3 UCHL5 ZBTB17 IKZF1 AUP1 ATP5ME SMAD2 COPE ENDOV ATP8B1 ZNF717 TRAM1 HMGXB4 SPAG9 CANX VPS72 C12orf76 SERPINB6 DPH7 POLDIP3 ABI1 CRAT TMEM50B ZNF26 FCMR NDUFAF5 PAFAH1B1 CDKN3 CCT4 NIBAN2 PEDS1 CDCA3 C11orf58 TMC5 PPA2 CEP295 UBA7 TXNRD1 WRAP73 PPOX TMEM161A TRMU STX16 CLEC7A TMEM260 RAB18 GSTO2 CDK4 ANKRD28 TANC1 OLFM2 OCIAD1 INO80E PAPOLA DDB1 UBE2H HARS2 ZNF253 FAM120B DCLRE1B OSBPL9 SCG5 MAPK9 PEX2 HNRNPK NT5C SLC38A2 ABHD11 APLP1 BRD10 ORC3 GSN ZNF343 SMPDL3A MTFR1 ZNF644 NAGK NBPF12 BANP MTMR2 MYO6 GLIPR2 TSPAN33 PNPO GANAB CFAP68 SRPK2 SLC5A6 CENPH EPB41L1 TCFL5 CREM SLC33A1 MYBBP1A SPAST HMGN3 ARHGEF7 NBPF9 MFN2 TJP2 PTTG1IP CDIPT VPS37C TLR4 PSMC5 ARPC2 SYTL2 CDK5RAP1 PCGF5 YME1L1 GRAMD1A ITGB1BP1 SH3BP4 TBC1D31 MOB1A DLGAP5 OAT PREB ICA1 GPS1 TSPAN4 ERMP1 PPP2R5C COQ9 FUZ ZNF672 RTN3 IKBKB NHSL1 AKAP8L RIC1 EMSY MDH2 CLEC2B HMGN2 UTP6 USP25 PNKP EXOSC2 CTDNEP1 RUBCN MLLT1 DNAJC19 FTCDNL1 STRN3 GUSB SLC8B1 JPT2 MIF4GD CANT1 FCGRT ZNF558 WDR74 CIMAP1B AP1S2 CNTRL NELFCD HLA-DMA COPZ1 SLC3A2 NTMT1 BCL7C ASH2L LMNTD2 FAM13B JMJD7-PLA2G4B FLNA CLN3 RAB5C S100A4 TLE5 ERP29 RIN3 OPA1 TMEM259 NDST1 PYROXD1 ACSF2 DUS4L AFTPH DAZAP1 OSBP PSTK ATP7B ARFGAP1 DHX35 PIK3IP1 UQCR11 CMKLR1 BLTP1 COMMD7 PRKACA FRMD4B PHYH BCS1L FASTKD4 ANO6 RABEP1 RNH1 STT3A DPP7 UBE2Q2 PKN1 TUBB6 DCAF17 OCIAD2 TBC1D9B MPV17 MRPS22 CHD3 BTN3A2 TRIP4 GPS2 TMEM267 PRDM2 HS1BP3 UNC45A THNSL2 PDHX HSP90B1 RAB10 CNOT4 ATG4B TMPRSS2 KIAA0586 GYG1 WDR27 RTN4 NIPSNAP2 MRI1 CTSB PRR14 CORO7-PAM16 ZNF419 MSH6 VTI1B RARA CPNE1 OS9 ADCK2 LRRCC1 CENPI NCSTN ARFRP1 CACNA2D2 ATPSCKMT PPP1R12A INPP5K NOX4 YBX1 MTURN LGALS9 PEX6 YWHAQ IDS TOLLIP PCNA CIBAR1 IMPDH1 CSDE1 DHRS4 KAT8 ANP32A GUF1 DHRSX PPP6R3 LMLN UGDH SLC35A2 APTX DAZAP2 MKRN1 MXRA7 TUBG1 NPIPB5 SH3GLB2 GLCCI1 MARF1 CEP89 NT5DC1 HYKK THBS3 CLK2 PCBD1 FBLN1 ATP5PF AAAS SLK SLC39A13 PCMTD2 GOLGB1 LDHA ENTREP3 BIRC2 CSPP1 SLC29A3 APH1A FUNDC1 ZNF219 ATG12 C17orf75 PPHLN1 IFT80 SNRPD3 BLOC1S6 NBPF1 TMEM134 MARCHF6 VMP1 SERPINA5 ABI2 ADD1 SLTM HTATIP2 RHBDD2 TM7SF2 DRAM2 RPL5 CALR HLA-C SEMA3C FBXO32 RACK1 AUH ACBD5 CLDN12 CLK4 FBXO7 SLC25A14 MARCHF2 IL17RB EMILIN1 ST6GALNAC2 PPP6R2 SLC49A3 ANKRD9 DCTN1 ZNF138 LPIN1 CPNE2 SH2B1 FMNL3 CCDC125 MFAP3 PPP1CC ZNF687 IQCE TRIM14 TMEM175 ANKRD13D CYLD CAPN10 CLTC OXCT1 PML ZNF268 DUS1L GPC1 FARP1 NBR1 CMTM3 SCMH1 PKIB CARD8 GORASP2 ILF3 FCGR3B C19orf47 JMJD8 CRK RBM38 TRIM37 ENAH ABHD12 PPP1CA CEP192 BSPRY ACP1 MBNL1 SIL1 ATXN1 ST3GAL3 LIMS2 MCAT TOM1L2 AFG3L2 SLC12A8 GIPC1 LRRFIP1 GTF2H3 HEG1 SBDS ESYT2 DAP3 CLK1 ALKBH5 ASPH NSD2 NIN METTL6 ENTPD6 HM13 PTP4A2 MTCH2 KLHDC3 PRKAR1B DHRS3 RPL41 PLEKHA2 AKR1E2 ADAM10 NAGLU COL4A5 B3GALNT2 PRRX1 STAU1 DNAJC1 PIN4 ATP6V0D1 RABL2A CRTAP PBX1 P4HB TFAP2A COX17 UBL7 NBDY MED17 ARIH2 CACNA1C C4A PSMG4 PCGF6 TARDBP EXOC1 RCC1L COL16A1 SRD5A3 WDR19 L3MBTL2 SNUPN LOXL2 NUSAP1 PSPH UMPS CEP70 IDH2 TIMM17B PIH1D1 AP3D1 SMARCD2 NTAQ1 CARHSP1 VPS41 LYRM7 NADK THAP8 PIGT EML2 CD81 AMIGO2 NDUFB5 PSME3 RNF170 NAPA SAAL1 RTKN PEX7 RWDD3 CUL3 ZNF517 PTBP1 COPS7B KDM6A PPP6C XRRA1 NUBP2 MTRR SHARPIN TMEM214 PRMT1 MCCC1 SP2 BCAS3 MAPK8 MARK2 TMCO4 EIF2B5 TRAP1 PPP1R12B DDX41 HEXA ACADM CUEDC1 CDC45 MLH3 SHKBP1 UACA ATP5PD PDCD2 COPS7A BIRC5 NBPF14 CENPA INTS9 BCAR3 DGLUCY NAP1L4 DCLRE1C EBF4 NFYC NPLOC4 DPAGT1 SENP7 LMBR1L PSMD4 ANK3 OSBPL8 ZNF610 TMEM176A HNRNPA2B1 TRIM35 CPNE3 SORBS2 DCTN2 GRB7 GOLIM4 MAP4K3 IFT20 FPGS CCNG1 CCNC ERBB3 UBAP2 TFDP1 TMX2 TMEM107 NFIC SUMF1 ERBB4 PABPC4 PDLIM2 THYN1 FRA10AC1 ALG5 SGSM3 TM4SF1 SKA3 CAPN1 CCDC25 RHOT2 GALT PPP2R2D TADA2A EIF1 BAIAP2 GRAMD2B MYDGF SEMA4F SMIM14 SNX5 NFE2L1 RFC1 AGR2 ODF2L EDEM2 OSBPL6 BRD9 MRNIP CABIN1 SCRN2 NRP1 ESR1 MXD3 ZBTB35 PECAM1 ACSL4 PTGR1 DTYMK TEX264 IFT43 MMS19 POLN ACAD10 FAM53C INIP TSTD1 EWSR1 DPY30 PWWP3A PRSS23 PSMB7 SLC37A2 PISD ARHGAP27 FBXL6 SYTL3 TATDN3 LRRC8A HNRNPD TIMM8B DENND4C GGA2 PMF1 CD151 EEIG1 EDRF1 LYST MDH1 STRIP1 DPCD SEC31A THEMIS2 FGFR2 ACBD3 METAP1 PFN2 CEP170 HIRIP3 VPS39 HDAC3 TRIT1 BSCL2 SERPINH1 PIR GFUS EBPL TEX10 PRRT3 SETDB1 PPP1R16A GSTK1 CCDC50 HSPA9 GCSH RAB9A TMUB2 SCAMP3 ZC3H11A VEGFA SEC24C SYNRG ZSCAN31 EPS8L2 DNAJA1 MGST3 GCA PAM PLOD2 GLT8D1 DEGS1 MOB2 TUBA1B PGS1 PDXDC1 SF3A3 SDAD1 TMEM25 DNM1L SEZ6L2 SAMD4B FBRSL1 IRF3 CFL1 NSMF SLC35A3 SNRPA1 CAPN15 YTHDF3 RELA RFFL AHNAK NAT10 MKI67 ZNF350 TBC1D15 AP4M1 CYBB SUN1 ASCC2 LRCH4 EP400 KANSL1L C19orf44 MRTFA VPS29 DGKZ SRC KLHL20 USP53 RPUSD3 EHBP1 GRB2 INPPL1 NPRL2 METTL25B ZNF136 ADAT1 SLC44A1 ZFX CPD RAB6A IFT122 CORO1A GRIPAP1 EIF4A2 PTPN18 FAHD2A MR1 CCT5 HSF1 STARD5 DLG1 CTDSP1 DERL2 MLEC KLF10 SSR2 DHPS APLP2 FOXP1 NT5C3B FYN ARF5 RALY ABITRAM DCAF11 MRPS15 RAB11A CDK5 IP6K2 ENKD1 FLI1 RAPGEF1 DSTN STYXL1 DDAH2 CLNS1A NOP53 DIS3 PHF1 PHPT1 PRKAG1 IDI1 GALNT6 ARMC10 NDUFB9 WIPI1 TSEN15 ZSCAN25 TP53I3 ACSL3 TINF2 TAF1D TDP1 PBRM1 NFYB ACADVL NUP42 CPTP ERI3 VARS1 TOP1 PAK4 ZEB1 POLR2D SNX19 MAP1S TTF1 SLC12A9 RPL22 CTNNA1 HNRNPR PGAP3 SCUBE2 NIT2 PDLIM7 CTBS ITGB4 VDAC3 ARHGAP12 ANKLE2 DPP9 TRAPPC9 DLG3 UBE2N ATP5MC1 MRPS5 BTBD9 R3HDM4 AIG1 CASP7 NUMB CUL7 MIPOL1 PMVK SLC25A39 BLVRA AKIP1 RBPMS GAL3ST4 MEGF6 NFIB SLC25A23 ARFGAP2 SERPING1 FRYL PTGES3L-AARSD1 EXOC7 XPO6 SGCE GDI2 TMED4 RABGAP1L SPTAN1 TCTN1 ATL2 FOXRED1 NONO TSN TBL1X SGSM2 SLC25A20 NUP54 ZGPAT CIITA ALG8 MAP4K2 GEMIN2 AXIN1 ME2 FADS2 TPGS2 NVL YIPF6 APOE PUM2 PPP3CA CEACAM5 DENND1B TBXAS1 AMACR ECT2 POLB CKAP2 CHRAC1 SIK3 MCTP1 MOK HNRNPDL HEMK2 RAP1B GMIP GPX4 LOXL1 LGMN AGPAT3 KCTD3 ETNK2 VSIG10 DIAPH2 DNAAF11 ARHGAP4 SLC9D1 OBSL1 IQCB1 MTMR14 LRRC23 BBS2 ABCB9 TSPAN9 SNRPN GHRL FUBP3 LIMCH1 PPP2R5A SRSF7 DYNC1I2 APAF1 SLC35E2B ZFAND2B NOC4L SPDEF CTSK QRICH1 ZSCAN5A ATP8B2 EIF3D GATAD2A ZFYVE27 SUV39H2 ZFAND3 ATP5MC2 U2AF1L4 TRAPPC3 ESAM CRADD PHF3 DPM2 CERS5 CCDC57 EPS8 CHPF2 MDM4 MGAT1 DPH5 SPINT2 MYCBP2 CLTA NDEL1 SPP1 ATXN2L GABARAP DALRD3 POLR3H PPP4R3B METTL5 WASF1 SERPINA1 MTARC1 RABGGTB ZNF532 TRAF3IP3 POGZ MPI ARRB2 ACSS1 CYFIP1 POGLUT3 NPIPA5 PMM2 ITGB1 SELENBP1 TMEM45A TLE2 SEPTIN9 YWHAZ PSMD13 PFKM SLC25A13 ATOX1 CDCA7L TMEM11 CD44 OXR1 GPBP1L1 GAK KIAA0753 MCUR1 SEPTIN2 TUBA4A RER1 TMEM165 RPS6KB2 SRCIN1 MATR3 PHLDB2 CXXC4 PRORP AP1G2 ERBIN PPP4C DHTKD1 PRPF19 RNF32 VCAN TJP1 TOP6BL ELAPOR1 SRP72 IMMP1L F3 SHC1 COQ4 ZNF821 WASHC2C VPS33A ABCD4 IDH3A WDR20 PBDC1 PIGN STRAP CSF1 COL5A1 RAB41 MLF1 TM7SF3 PIP4K2A TPCN2 AURKB SPRED2 PLA2G4C PSMD5 SPATA7 VPS51 RPS3A VPS13A TRABD MBNL2 ANKRD37 LAMTOR1 SETD3 ZNF84 XRN2 PPP2R1B C5AR1 RBM3 ADPGK HNRNPH3 TKFC SMPD4 QDPR RBM5 ATP6AP1 MDM2 ITPA NQO2 CAST LLGL2 UBE2L6 FOXRED2 UBE2F ITM2C CHAF1A SPCS2 COG3 AGR3 NPTN TXNL4A USP39 SSBP2 INSIG1 NSDHL PXN GSTM1 RPL6 PLTP RPS6KA4 CNOT8 GGA3 COL6A3 UBXN1 ZMYM4 NOVA1 SEC61A2 GSDMB PHF12 ALG9 STRBP OGT DPM1 METTL15 NOL3 IRF9 CTNND1 ZNF638 ALG1 NAA60 CTBP1 BRD7 RNF14 BAZ2A DGKA MANBAL SKIC3 CACFD1 TP53I13 ADRM1 MYO9A DGAT1 CUX1 ZEB2 NFU1 SEC22C CLDND1 HOMER3 HK1 ARL1 MYH10 ASAH1 SPNS1 RBCK1 PTPA ZNF701 TARS1 APEH FAM20C HCLS1 PEX11A EXOSC9 FAT1 FLNB P4HA2 TYMP EPB41 EMP2 PPFIBP2 FIBP DDX19B TNC SIDT1 HDAC5 GTPBP10 SUMF2 ARPC4 ELF4 CNDP2 NOD1 DCUN1D5 ANTKMT RPP14 RMDN1 NBPF26 URB2 TAF1C CHD4 NDRG1 ZC3H14 OGFOD2 TMEM150A SFXN2 ZNF544 AGA GTF2H2C
Column: 41419_2021_3436_MOESM23_ESM.xlsx-Luminal_B-Ensembl_gene_ID
Caption: of CE events in all four subtypes as compared to IR events. There are **2**  Data Set 2

Genes (1753): CALM2 ADAM15 FAM53C RPS6KB2 ZNF587 PEX6 CLK2 YWHAZ SLC15A3 DAZAP2 ADPGK RNH1 ELMO2 NIPSNAP2 IFT80 EIF4A2 TMEM214 DCTN2 DPH5 MAPK3 PDXDC1 MYB KIAA0319L CLDND1 NPL SETD3 INTS14 VPS51 COL12A1 UBAP2 LDLRAD4 NBR1 PML OGFOD2 OS9 ARFRP1 PSME3 SYTL2 ECPAS SF1 DHRSX HEXA UBE2C ZSCAN31 RPS3A PYROXD1 DLG3 ZBTB24 PAPOLA FBXO32 CRADD HMGN3 CACNA2D2 SRC CEMIP2 PFKM TSTD1 POP4 CABIN1 ZSCAN5A TKFC CLBA1 GTF2A2 YTHDC1 FRA10AC1 MARCHF6 RBPMS USP25 FASTKD4 NCOR2 PPP3CA TXNL4A ARFIP1 IFT140 GANAB FOXRED1 PBDC1 VPS33A ATP5PD ATP6V1E1 EXOC1 ZNF517 ICA1 YBEY ARAP1 TMEM45A PCGF5 KHDRBS1 AP3S1 TAF1D ZNF808 PAOX ATP9B APLP1 FGFR2 TYSND1 BTN3A2 BLVRA RAB6A DTNB CUTA ARF5 TXNDC11 TCTN1 SLC35A2 CCDC25 BCAT2 UCHL5 PPP6C COL16A1 IDH3A NUP54 SERINC3 SYNE2 NDRG1 MAP4K4 SLC5A6 MYL6 AFG3L2 TMEM260 ERBB4 NOX4 MBNL1 UBXN11 PTGES3L-AARSD1 SLTM CHAF1A TRMU SPRED2 NCOR1 CFL1 ANKRD30A PDLIM7 CACNA1D WIZ LDHA PTGR1 PIN4 CHFR POLDIP3 UFD1 ATP5F1B RHBDD2 ITGB5 TMEM150A ZNG1E SPECC1 MFNG NIN UPF3B RNF32 ANXA11 NCSTN CPTP FADS2 GRAMD2B SNX5 SYNRG RHOBTB1 XPO6 RABL2A CPNE3 DNAJC19 FPGS MAPK9 TMEM50B INPP5K AFDN SEC22C SAMD9L YAF2 RIN3 GGA3 SPAG9 GPR132 NAGLU GMIP PPP4R3B TATDN3 PCNP G6PC3 AXIN1 PHF3 LAMP1 UACA SUV39H2 TSPAN15 PRKAR1B HLA-C SCAP SENP7 MRI1 CMC2 TARS2 APEH PDE5A GGA2 LOXL2 TPCN2 PSMB3 ZNF821 PPP2R5C TRAPPC3 LYPLAL1 TCF25 TBC1D15 GSN COL15A1 FYN MCL1 MOK CCAR1 BAIAP2 STARD5 TTC6 C1orf159 CHD3 CCNDBP1 HNRNPD CDK4 CDK5RAP1 VCAN BRD9 APH1A CUL7 EIF4G2 RWDD3 ATPAF1 CLTA ANK3 CAPZB ANKRD30B BAG6 CIBAR1 PCGF6 RPL6 H2AZ2 PTPN18 BSPRY CDK5 SELENBP1 ARMC10 PNKP RWDD2B STT3A NUBP2 APTX DCAF17 FKBP4 NFIC SLC2A10 CORO7-PAM16 MRPS5 TIMM8B POLN GPS1 TP53I13 ARPC4 UQCR11 PPP2R5A TDP1 SRRM2 CD53 VPS41 RNPEP LYPLA1 IRF1 LARP4B UBE2F FNIP2 LRRFIP1 SLC12A9 MEAF6 BIRC2 ORC3 METAP1 VEGFA IRF9 SPINT2 ACSS1 EWSR1 ZNF280D PRKAG1 DYNLL1 ZNF19 NBPF26 VSIG10 NUDT1 LIMD1 SGSM2 CSAD ECT2 RHOD VPS72 GAB1 ZNF253 GUK1 NAA60 BRI3 TBL1X CALM1 METTL6 PECAM1 HMGXB4 CSPP1 DLG1 TBC1D24 RABEP1 CHD4 OXR1 CDCA7L SERPINH1 ABCD4 CENPX CPNE2 TP53I3 KANSL1 SCAMP3 TNC MCCC1 ATP6V1D PIP4K2C RICTOR SBDS CDKN3 NIBAN2 IFT43 RAF1 IPO5 CTDNEP1 CCDC50 INO80C TMEM176A ATOX1 L3MBTL2 NONO CD81 CARD8 LARP4 PICALM ATP7B CKAP2 THNSL2 NME1-NME2 TRAP1 CERS5 WRAP73 NFYB SERPINA5 SLC49A3 CCT6A ACBD5 HNRNPF SCG5 ABI1 HM13 ZBTB17 ZNF638 JMJD7-PLA2G4B FOXP1 DERL2 TEX10 HIKESHI SNUPN CD44 IFFO2 ASPH YWHAE DNAJC1 RELA ZNF558 FBRS HCLS1 ATG5 MYH10 BRD7 GTPBP10 SMPD4 CTNND1 FUNDC1 RPL22 ANKRD37 PEX7 AP1G1 TBXAS1 SLC25A23 UBR4 PI4KB TTF1 ARMCX2 SPTBN1 NPIPA5 TEX264 RAB28 TOM1L2 EXOSC2 DHRS4 CDK1 SFXN5 TRIP4 CENPI RETSAT NFU1 ABHD11 CCNC CNOT12 SRD5A3 QDPR SPIDR EPN1 ATP5PF RAPGEF1 SMURF1 ZMYM4 SEMA3F ZNF644 ABI2 DNM1L EMC8 TSN MARCHF2 MESD ACP2 SNRPN MPHOSPH9 PGLS PTS FAM174B RACK1 SLC33A1 ZC3H14 HK1 ATF7IP CMKLR1 DBI COQ9 GRAMD1A MKI67 BTBD1 FBXO7 GTF2H2C ZNF419 PRDM2 KLHL20 ELOVL5 AGTRAP MLLT1 HMCES RGS14 PARD3 TSLIG3C ENTR1 PEDS1 RPL21 ZNF26 RILP METTL9 CTSZ SF3A3 SEMA3C TMEM185A IFT22 HNRNPK ZNF816 UBE2J2 TRIM16 PSMA1 GAS6 PRPSAP2 HFE MPZL1 PHF1 NIT2 MYO6 GSTK1 PLOD2 NELFCD F3 FIBP ERMP1 ATXN2L ANKRD13D CD47 WNK1 RALGPS2 ZNF525 DLAT C4A COG3 ALG5 SUMF1 MRPL11 MLX NOC4L CD74 ANGPT2 MDH2 TRIT1 CCDC28B VTI1B TRMT2B RBBP6 ENKD1 DPAGT1 LAMTOR1 BMF ZNF219 TINF2 SGMS1 DEDD2 OSBPL9 PNPO THEMIS2 TMPRSS2 PITRM1 ASH2L PRORP TMEM165 LSM2 MTRR SHMT1 RCC1L ARHGAP17 NSUN2 RPS3 NDRG2 WIPI1 PBRM1 LOXL1 DHTKD1 ARL1 CCP110 ATP5MJ HSP90B1 TUBB6 SIK3 PRMT2 SUCLG2 MGAT5 CENPA YWHAQ COPZ2 FLOT1 ATP8B2 ETNK2 DTYMK PPOX PIK3IP1 CRAT ARHGEF1 ALKBH5 OAZ1 ZNF544 ABCB9 RCN1 PGS1 FRMD4B TIMM17B MBD2 C11orf58 TJP1 RDH11 OPA1 PSPH DCTN1 GRB10 ODF2L EPN3 IRF3 C14orf93 PARP12 PLA2G4C NMRAL1 NTN4 SEC31A ZSCAN25 FTCDNL1 DLGAP5 ZFP64 WDR27 BSCL2 METTL25B RARA CARS2 ZNF532 NAGK PRDX1 SERPINB6 SCRN2 RPN2 SMPDL3A ETFRF1 PRR14 PLEKHG2 RTKN CNNM2 YIPF3 CARHSP1 SLC39A13 TBC1D14 ARHGEF7 PSMD4 ZNF875 ENAH MIS18BP1 NSD2 CIITA AUH MANBAL TPRA1 SLC29A3 PIP4K2B SGSM3 UBE2N KIF13A CEP70 REPS2 ORAI2 LIMS2 FBF1 TCF12 MIPOL1 LGALS9 CDC45 CPSF7 PDCD2 SGCE KARS1 MRTFA HMGCS1 DHRS7 NOP53 ATXN1 NRP1 MTURN GYG1 PPP1CC CORO1A DNAAF2 CLEC7A HSF1 PCK2 ZNF610 MTPN PTPRM DGKZ CLN3 KLC1 CA12 ZNF350 LPIN1 ENTPD6 LONP2 DHRS4L2 CACFD1 CRLS1 OSBPL6 RTN3 ZNF343 ANKMY1 COQ4 MDM2 MRPL9 DDAH2 TIAM2 OCIAD1 CTSA CRYZ PUM1 ABR PTBP1 RAP1B CUX1 MTCH2 ARMC8 TUBA1B HTATIP2 ITGB1 TARDBP CAP1 NOVA1 NT5C3B TFAP2A ACTN4 TMCO4 POGLUT3 CNTRL ARFGAP2 TMEM134 ZNF248 ENTREP3 ALG9 IKZF1 SAMD4B NT5C CRELD2 FLI1 TLE2 BNIP2 MXD4 ECHDC3 ZFAND3 AGPAT3 PAM SHKBP1 RNASET2 CEP89 PEX2 SAFB MMAB GOLGA4 ST6GALNAC2 P4HA2 GATA3 CEP192 PIGQ TM7SF2 RBM5 SIL1 LSM14B SMN1 DDX39B DGAT1 DTNBP1 COPZ1 NDUFA3 RTN4 TRIM37 THYN1 MMS19 ZDHHC16 PEPD CENPH DUS1L PDHA1 BCAS3 SLC25A39 ADGRE2 KIAA1217 DHX34 MX1 DPCD MAP2K3 IFT122 POLB PHACTR2 AKR1E2 KLF10 LENG8 NSUN4 ZFYVE27 FAM20C OSBPL8 XPOT CSDE1 WDFY3 PPP1R12B SMARCD2 VWF SPAST PIGT UTP6 ILF3 MINDY1 MCF2L XRRA1 ZNF567 ADARB1 LIMCH1 MARK3 NFE2L3 SUMO2 NDUFB5 TMED3 PHLDB2 NDRG3 USP21 SLC3A2 NUP88 VPS37C ZEB2 ZNF30 TJP2 CCT5 SNX19 MAP1S SLC35B2 COPS7A HARS2 GPS2 GALNT6 XRN2 AMZ2 PIKFYVE COQ3 AP3D1 TRMT1 EIF1 SLFN5 BUD23 SAAL1 CLNS1A MFN2 RPS6KA4 TMEM204 DIAPH2 HYAL3 TBCD CMTM3 LZTR1 PPP1R12A LGMN PAFAH1B1 CALR GPC1 CCDC160 SCMH1 MIF4GD AKIP1 ADAM10 SLC33A2 NAPA METTL5 AFMID KLHL5 CTBS CEP295 AKAP8L SLC8B1 U2AF1L4 PHKA2 HRAS PHKB C19orf44 POLR2J3 NHSL1 SLC35B1 GUF1 DPP9 SHC1 CASP7 PRRT3 MRPS31 PIP4K2A DDB1 BRD10 GLCCI1 SLC38A2 ZNF687 CCDC90B STRBP ACAD10 APLP2 BBS2 RPUSD3 DPM1 MZT2A PAXX CENPS MAN2B1 FCMR MATR3 FAM177A1 LRRC23 TMEM161A DSTN AP4M1 INTS9 TLE5 BRD8 THBS3 RMDN1 SYDE1 CTDSP1 STAMBP RUBCN EGLN1 ARNT UMAD1 TAX1BP1 ABCE1 DST ARIH2 ELP2 LMLN DHX35 CAMTA2 C1RL ERI3 MRNIP FCGR3B IMMP1L DDX41 SRP72 MYO9A PTK2 CYFIP1 MXD3 MR1 PPFIBP2 DUS4L RABGEF1 NSDHL PTP4A2 NUSAP1 COL5A1 EVA1B PRSS23 RNF14 STOML1 DNAJA1 TBL1XR1 ASAH1 TRIP12 CACNA1C MCTP1 ZNF672 TADA2A SRPK2 CNOT8 HLA-DMA IKBKB MOB1A FCGRT GGT5 CNOT4 FDPS ZNF250 MACROH2A1 DGKA FAAP20 ATP6V0D1 DCAF11 HLA-A NUP42 DIS3 NFIB ZNF75A CTNNA1 CARD19 CPNE1 NBPF9 TSC2 PTDSS1 ANKLE2 DOCK6 PEX11A YME1L1 GPAA1 GCSH FCGR2C AP1S2 SDAD1 APAF1 MARF1 TAF1C HNRNPDL CD48 AKAP13 PSMD12 PKIB CTSK ZEB1 SLC35G2 OASL KIAA0586 UBE2B EDEM2 MPV17 YIPF6 DCAF8 COQ6 MYO15B ERBB3 CFAP68 UGDH PIR LLGL2 ZMIZ2 S100A14 ATG12 ARHGAP12 FBXL6 ABHD14A-ACY1 FAM3A RAPGEF2 MLEC GIPC1 SMIM14 DHPS MTNAP1 HNRNPA2B1 OGT NSMF ZNF189 CSE1L UBE2Q2 VMP1 BCL7C MAP4K2 MTFR1 EPS8L2 PSTK KIAA0753 RANGAP1 NADK INSIG1 ADD1 MOB2 IDH2 ARHGEF2 ENDOV MFSD1 EXOSC9 PLAT CRTAP SLK BCAR1 SERPING1 ITGB2 DNAJB2 FASTK RALY DOCK9 SEC24C ACADM ARHGAP4 CAPN10 MAP3K7 HYCC1 FBLN1 SRCAP EML2 HNRNPH3 SPATA7 OSBPL2 PAK4 EMC10 CYB561A3 ANP32A GRB2 APOE ATPSCKMT LAS1L NBPF11 TMED4 PKN1 CEP170 TEX261 KIF12 CARD14 BANP AP2M1 ANAPC10 ALG8 KIF1C MCRS1 MAP4 WDR1 PFDN5 ADCK2 PSMD13 GATAD2A NT5DC1 GSDMB MYO9B SLC35E2B MRRF CANX TLR4 SACM1L CIAO1 DHRS3 NID1 PCMTD2 DCUN1D5 RHOT2 GAA ATP5MC2 NARS1 INPPL1 RBM38 CSK TCF3 EEIG1 SUB1 ARL3 EI24 MVB12A DAZAP1 CSF1 NT5DC2 SNX1 COMMD3 ANO6 PLXDC1 CCM2 SF3B6 FAT1 TBC1D9B STX16 SNRPA1 IDI1 THAP8 SMAD2 AMIGO2 ADRM1 PIH1D1 PSMA5 SEMA4F ERBIN SAE1 SLC43A1 PRMT7 ABHD12 CRK EDEM1 COP1 RPL18A TMEM62 KMT2A LMNTD2 ABHD8 MYBBP1A PLEKHA2 KLHL2 ISOC2 TFDP1 TMEM107 SENP5 ZNF717 HLA-B ARFGAP1 PIGN CXXC4 ERMARD ABI3BP PPA2 DCLRE1B TMEM25 TSPAN33 FAM228B DEGS1 NDUFB9 TPGS2 CCND3 PPFIA1 PRUNE1 HUWE1 GAL3ST4 TUBG1 NUMB ZFX OSBP TRIQK EMSY B3GALNT2 TSPAN9 CAPN15 UMPS TYMP SNRPD3 TBC1D31 DNTTIP1 ATL2 HOMER3 NDUFA8 DZIP1 PON2 WASF1 SIGIRR ADAT1 MDP1 RANBP3 RNF170 RER1 MRPL3 ARVCF UBE2E1 LRRCC1 TMEM259 GTF2H3 SLC44A1 GOLGB1 WASHC2C CIMAP1B ITM2C MAP4K3 DALRD3 DAP3 VPS13A VDAC3 TMEM87A C17orf75 CPD MPPE1 BCL9L TCEAL4 EPB41L1 CCNI TMEM147 CLEC2B SLC30A6 CD99L2 MSH6 MGAT1 TM4SF1 ZNF138 AGA GLT8D1 UFC1 BCL7B EBF4 CPSF6 SLC9D1 NAA20 SH3GLB2 JPT2 TMEM175 VPS39 DENND1B TAPBP JMJD8 CTSB PPP2R1B OCIAD2 SLC9B2 SFXN2 NBPF14 CALCRL MCM9 GRB7 S100A4 SKIC3 ENC1 TMX2 KPNB1 CUL3 PSMB7 SMN2 STRIP1 MIA3 HDAC2 CYRIB SPDEF GUSB STRN3 TOP1 KCTD3 NOD1 TOLLIP ATP8B1 CNDP2 CHN2 TLE1 YBX1 NAP1L4 ST3GAL3 POLR3H INO80E PABPC4 UBL7 EBPL LTB4R NR2C2AP CLK4 MED16 PSMD5 FAM120B RFC1 FOXRED2 CTTN ZNF91 UBA7 DCAF15 BCS1L ACBD3 MXRA7 UBE2L6 SPINK8 CASP1 THOC3 CCN5 R3HDM4 DYNC2I2 PLEKHS1 MPC2 RPP40 NPLOC4 EXOC7 ELF1 AURKB ESAM FLNA PPP2R2D MCUR1 DYNC1I2 GDI2 CYBB SLC25A17 PTPA C5AR1 FAM13B ACOT8 ZFAND2B GHRL PUS1 SNRNP70 CLK1 UBXN1 ACSF2 AP1G2 COL6A3 SSBP2 ITPA NOL3 TMC5 TARS1 RAB9A FBRSL1 PGAP3 RAB18 FLNB PPA1 CAV2 SLC35E1 SRSF7 CD55 ZNF136 MYDGF SLC12A8 PDLIM2 TRAF3IP3 ALYREF REXO2 MYLIP COL4A5 GORASP2 ADGRG1 NDUFAF5 MCAT MGST3 LRRC15 SPNS1 CUEDC1 STRAP TANK CAP2 ASCC2 SLC15A4 SLC35B3 RBM3 HYKK TMEM267 ADAM8 SHARPIN PSMC5 NDST1 VARS1 SPIRE1 DCXR RFFL NTAQ1 FRYL IMPDH1 SLC50A1 BIRC5 KANSL1L RPP14 RAB41 GAK POLR2D OXCT1 CCNY MED17 MARK2 CREM SSR2 BCAR3 RBCK1 SUGT1 RAB1A AHNAK ANTKMT USP53 CCDC142 NAP1L1 AFTPH CNIH1 MRPS22 EIF2B5 MFSD6 HDAC3 MFAP3 CHMP3 ZNF84 NT5C2 HNRNPR ERP29 MTMR14 COPE TMEM59 USPL1 MLF1 EPB41L3 TIMM50 PFN2 USP39 ATG4B DPM2 EIF4G1 MDM4 BTBD3 TXNRD1 LYRM7 PMM2 SEZ6L2 RNF138 INIP RBM47 AAAS ANXA6 ATP5MC1 FBH1 SNRPC TSEN15 HEMK2 LTBP4 URB2 BLOC1S6 OSBP2 NPIPB5 RASEF SPP1 SLC25A20 FAHD2A IL17RB AMACR AUP1 RPGR CCT4 PTPRG SH3BP4 TRIM14 GEMIN2 SMUG1 ANKRD28 R3HDM2 TMEM44 AP5Z1 CABYR RABGGTB FARS2 NVL AIG1 SETD5 CLDN12 YTHDC2 POGZ DPP7 NTMT1 ME2 NDEL1 SYTL3 RCCD1 SDF2 TRAM1 MKRN1 MBNL2 ARHGAP27 INTS12 ZCCHC8 PRRX1 FUBP3 DGLUCY LMBR1L DPH7 AGPAT2 CDCA3 DDX11 SRCIN1 CCNG1 PHF12 MFAP5 IQCE PHYH MRPS15 SLC35A3 SLC35E4 LRRC8A PXN PLTP STAU1 RAP1GAP2 TRAPPC9 ZNF701 EIF3D SERPINA1 PRMT1 TUBA4A LRCH4 UBE3A NOMO2 IQANK1 EXO1 ZNF273 PBX1 EMILIN1 PCBD1 ABLIM1 TMEM106B NQO1 CANT1 AOPEP DHRS1 PMVK GOLIM4 SLC37A2 RASSF7 DENND4C NFYC SUMF2 MBOAT7 ARPC2 PPP6R3 ARRB2 MPI CDIPT TM7SF3 UNC45A CHPF2 SYNC GPX4 UBE2H EHBP1 WDR20 ESYT2 SETDB1 PARP8 SKA3 TRIM65 TMEM11 HEG1 RABGAP1L C12orf76 METTL15 DRAM2 CCDC57 PPP1R16A PPP1CA UBR2 ITGB4 POGK SP2 RPS15A QRICH1 LSM4 EPS8 HMGN2 HIRIP3 KDM6A EDRF1 COPS7B GSTM1 HMOX2 PARVB BUD31 BAZ2A DLGAP4 ELAPOR1 ACAA1 SPTAN1 MRPL43 FARP1 BTN3A3 TNIP1 NBPF1 ZNF268 DCLRE1C SSBP3 PTTG1IP LRP5 DNAAF11 GRSF1 HDAC5 ZGPAT ACP1 GTF2H2 ABITRAM CHRAC1 WDR19 TRIM35 TOP6BL GFUS PREB MROH1 SEC22B PODN RMND5B WDR74 EEF1AKMT3 HS1BP3 PPP4C SPCS2 FMNL3 IP6K2 VPS29 ITGB1BP1 TOM1L1 TCFL5 TSPAN4 CAPN1 NARF ZBTB35 OAT SLC25A14 NFE2L1 TMEM184B CERS2 CAST DSE IRAK1 AGR2 CLTC PPT1 MYBL2 ATP5ME IDS PALLD RPS2 OBSL1 PISD SH2B1 RHOT1 BLTP1 DENND2B PUM2 COX17 RIC1 MTERF4 FUZ PDHX SIDT1 ST6GALNAC6 RELB NBDY GALT KLHDC3 STYXL1 RPL41 TNS2 UBTF TCEAL8 TYMS RAB5C CD151 RAD51B PPHLN1 SORBS2 RPL5 MTMR2 SLC66A2 RAB10 BTBD9 ABCC10 NPRL2 OLFM2 TMEM68 PHF20 IQCB1 ACSL4 CTBP1 CD4 RPS24 GPBP1L1 CYLD MEGF6 LYST TANC1 RHOA GABARAP RAB11A PSMG4 EPB41 KAT8 GLIPR2 FNBP1 MRPL49 ATP6AP1 PRKACA PLK3 PCNA PMF1 GRIPAP1 STAT1 MDH1 NPTN SAFB2 NAT10 PPP6R2 MYCBP2 DDX19B ANKRD9 IFT20 MFGE8 SUN1 ELF4 SCUBE2 EMP2 TRABD C19orf47 COMMD7 GSTO2 HSPA9 PPP2R5D EP400 TIMM9 PRPF19 SEC61A2 GPATCH8 TMUB2 ZNF106 AMOT DOCK8 YTHDF3 LRRFIP2 CEACAM5 MAPK8 XPNPEP1 TYK2 PHPT1 NBPF12 BORCS8-MEF2B CCDC125 MRPS33 ACSL3 NQO2 ERCC2 ESR1 ACADVL RPS15 PDP1 ZC3H11A BCL2L11 LTBR NBEAL2 GCA SLC25A13 ALG1 DPY30 AGR3 P4HB MLH3
Column: 41419_2021_3436_MOESM23_ESM.xlsx-Luminal_B-Gene
Caption: of CE events in all four subtypes as compared to IR events. There are **2**  Data Set 2

Paper: PMC7876150 (part 2 of 4)
